Paper: PMC4295872
Gene lists read by software from the paper's tables and supplementary files (Rummagene). Names were converted to human gene symbols, whatever the organism studied; row order is not kept.

Column: pone.0115352.s001.xlsx-BC-apoptosis_genes-SYMBOL
Caption: our interaction screen: AKT1, BAG4, BCAR3, CASP8, CDKN2A, CKN2C, CHEK2, IGF1R and PARP1 (See **S1 Table**)  PSMC3IP and EPSTI1 interactions with BC-apoptosis genes.List of selected BC-apoptosis genes and detected interactions with PSMC3IP and EPSTI1 observed by matrix Y2H screens. Candidate gene expression in healthy and carcinoma breast tissues and their co-expression with core BC-apoptotic genes.(XLSX)  Click here for additional data file
Genes (9): AKT1, BAG4, BCAR3, CASP8, CDKN2A, CDKN2C, CHEK2, IGF1R, PARP1

Column: pone.0115352.s001.xlsx-Y2H_Matrix_Screening-Bait
Genes (6): AKT1, BAG4, BCAR3, CASP8, CDKN2C, CHEK2
